Paper: PMC12479589
Gene lists read by software from the paper's tables and supplementary files (Rummagene). Names were converted to human gene symbols, whatever the organism studied; row order is not kept.

Column: 702_2025_Article_2946.nxml-Table_5-wPLI_changes_during_stimulation_compared_to_baseline
Genes (8): C3, C4A, CD4, F3, F7, F8, SLC10A4, SLC25A5
